Paper: PMC7266311
Gene lists read by software from the paper's tables and supplementary files (Rummagene). Names were converted to human gene symbols, whatever the organism studied; row order is not kept.

Column: dddt-14-2135.nxml--Gene_Symbol
Caption: ligand topology, and protein structure similarity. Forty-two lung cancer-related targets of Dioscin were identified (**Table 1**)  Predicted Lung Cancer-Related Targets of DioscinIL1BKDRKEAP1MAPK8mTORNFE2L2NFKBIAPTK2RELASRCTNFRSF10BTNFRSF1ATP53VEGFA
Genes (14): TNF BCL2 ESR1 CASP9 CTNNB1 CASP3 PARP1 BAX CYP2E1 ESR2 ABCB1 MAPK1 MAPK3 BAK1

Column: dddt-14-2135.nxml--Gene_Symbol_1
Genes (14): CDKN1A BCL2L1 IL6 CDK1 CHEK2 CCND1 CASP8 HMOX1 BIRC5 CCNB1 FAS FASLG AKT1 KRT18

Column: dddt-14-2135.nxml--Gene_Symbol_2
Genes (13): RELA MAPK8 KEAP1 TNFRSF10B TP53 NFE2L2 NFKBIA KDR IL1B PTK2 VEGFA SRC TNFRSF1A
